Paper: PMC13008373
Source: Rummagene, which extracts columns of genes from supplementary tables. Genes are given as human symbols even where the study used another organism, and not in the table's order.

Column: v1.xml-Table_5-Target_gene
Genes (31): RNF41, TRPA1, FAM167A, HCN4, DHRS1, CCL2, CCDC39, BCL6B, RIN1, RFFL, IL27RA, LCA5L, IGFBP7, AKAP4, SLC75A1, RXFP1, TPM1, SIRT1, FNDC4, HCN2, CCN5, MMP9, S100G, ANXA2, EGFR, ALG3, SLC39A3, CALM2, MET, MFAP4, CDC42
